Gene lists read by software from the paper's tables and supplementary files (Rummagene). Names were converted to human gene symbols, whatever the organism studied; row order is not kept.

Genes (120): ACTN4, ADIPOQ, ANLN, APOA1, APOE, APOL1, AQP6, ARHGDIA, BAK1, BDKRB2, BICC1, BMP7, C1QA, C5, C6, CD151, CD2AP, CD80, CDKN1A, CFH, CFHR5, CFI, CLCN5, CLU, CMIP, COL4A1, COL4A3, COL4A4, COL4A5, COL4A6, COQ2, COQ8B, CRB2, CTNS, CXCR4, DGKE, DNASE1, EGFR, EMP2, EZR, FAN1, FBLN1, FCAR, FGA, FGF20, FN1, FRAS1, GATA3, GLA, GNE, GSN, HBEGF, HMOX1, HNF1B, IFT140, IGSF5, INF2, ITGA3, JUND, KHDRBS3, KIRREL1, KIRREL2, KIRREL3, KL, LAMB2, LCAT, LMX1B, LRP2, MUC1, MYO1E, NEK1, NEK8, NINJ2, NOTCH2, NPHP1, NPHP3, NPHS1, NPHS2, OCRL, OLFML2A, PAX2, PDGFD, PKD1, PLA2R1, PLAUR, PLCE1, PLEKHH2, PODN, PODXL, PROC, PTPRO, PTPRQ, RALBP1, REN, SCARB2, SCGB1A1, SCT, SCTR, SELE, SELP, SERPINB7, SLC2A2, SMARCAL1, TCF21, TFAP2B, TGFB1, THSD7A, TMEM67, TNS2, TRPC6, UMOD, VEGFA, VHL, WDR19, WDR73, WT1, WTIP, XPNPEP3, ZEB1, ZEB2
Column: pone.0156024.s007.xls-Disease_Genes-Symbol; pone.0156024.s007.xls-OMIM_Entries-Symbol
Caption: the mRNA and protein levels, functional analysis was also performed. Known glomerular disease genes (**S7 Table**)  Known glomerular disease genes from OMIM.(XLS)  Click here for additional data file

Genes (20): ADD1, AHNAK, AIF1, APPBP2, ARAP3, CTNNA1, EZR, FERMT2, MYL9, NEDD9, PCM1, PDLIM5, PKP4, PRKAR2B, PRKCI, RDX, SRGAP2, STK38L, TACC1, TCEA2
Column: pone.0156024.s009.xls-Sheet1-Gene_symbol
Caption: a final volume of 20 μl. The primers used in real-time PCR are listed **S9 Table**  The primers used in real-time PCR.(XLS)  Click here for additional data file

Genes (424): ABI1, ABLIM2, ACTB, ACTG1, ACTN4, ACTR10, ACTR3, ADAM17, ADD1, ADD3, ADORA1, AHI1, AHNAK, AIF1, AIF1L, AKAP11, AKAP12, AKAP9, ALMS1, ANXA1, APC, APP, APPBP2, ARAP3, ARFGEF2, ARHGDIB, ARHGEF10, ARPC1B, ARPC2, ARPC5, ARRB1, ATM, ATXN7, BBS7, BICD2, BNIP2, BPTF, C2CD3, CALD1, CALM1, CAMSAP2, CAP1, CAP2, CAPN2, CBX1, CBX3, CCDC85B, CCSER2, CD2AP, CDC14A, CDC25B, CDC27, CDC42BPA, CDC42EP1, CDC42EP2, CDC42EP3, CDC42EP4, CDC7, CEP112, CEP170, CEP192, CEP290, CEP63, CEP68, CETN3, CFAP20, CHAMP1, CHD3, CKAP4, CLASP2, CLIC5, CLIP1, CLIP2, CLIP3, CNOT12, CNP, CORO2B, CPEB1, CRHBP, CSNK1A1, CSNK1D, CSTA, CTNNA1, CTNNAL1, CTNNB1, CUL3, CYFIP1, CYLD, DAAM2, DAG1, DBN1, DCTN6, DDHD2, DDX60, DENND2A, DES, DHX9, DIAPH2, DMD, DNAJC24, DPYSL2, DPYSL3, DST, DSTN, DYNC1I1, DYNLL1, ECPAS, ELMO1, ELMO2, EML1, ENC1, EPB41L5, ERC2, ERCC5, EVI5, EVL, EZR, FARP1, FARP2, FBXL7, FERMT2, FES, FEZ1, FGD6, FGF13, FGR, FHL2, FHOD1, FLII, FLNA, FLNC, FMN2, FNBP1, FNBP1L, FNTA, FRMD1, FRMD6, FRY, FXYD5, FYN, GABARAPL2, GAPDH, GAS2, GAS2L1, GJA1, GMFB, GMFG, GNAI2, GNAI3, GRIK2, GSN, GTF2E1, H1-0, HAUS3, HAUS6, HCLS1, HIP1, HNRNPK, HSPA1A, HSPB1, ID3, IFFO1, IFIT5, IFNGR1, INF2, IP6K2, IQGAP1, IQGAP2, ITGA8, ITGB1, ITGB1BP1, ITPRID2, JAK1, JAK2, JAK3, JAKMIP2, KAT2B, KIF16B, KIF1B, KIF2A, KIF5B, KIFBP, KITLG, KLC1, KLK6, LATS2, LDLRAP1, LIMCH1, LMNA, LMNB2, LRRC49, LRRFIP1, LYN, LYST, MACF1, MAGI2, MAP1B, MAP1LC3B, MAP4, MAP6, MAP7D1, MAP9, MAPRE1, MAPRE2, MAPT, MARCKSL1, MARK1, MARK4, MARVELD1, MCL1, MIB1, MICAL1, MICAL2, MID1, MPRIP, MSN, MTCL1, MTMR2, MTSS1, MTUS1, MVP, MYADM, MYCBP2, MYH9, MYL11, MYL12A, MYL6, MYL7, MYL9, MYLIP, MYLK, MYLK3, MYO10, MYO1B, MYO1C, MYO1D, MYO1E, MYO5C, MYOM1, MYOM2, MYOZ1, MYOZ2, MYRIP, NCKIPSD, NDN, NDRG2, NEBL, NEDD9, NEK7, NES, NFE2L2, NIBAN2, NME7, NMT1, NOS3, NOSTRIN, NRP1, NSFL1C, NTRK2, OBSL1, ODF2, P2RX4, PAFAH1B1, PAK1, PALLD, PARD3, PARVA, PARVB, PAWR, PCM1, PDE4DIP, PDLIM1, PDLIM2, PDLIM5, PEA15, PFN2, PHACTR2, PHACTR4, PHF1, PIBF1, PKP4, PLCB4, PLEKHH2, PLEKHH3, PLK2, PLK4, PLS3, PNN, POLR2C, PPP1R12A, PPP1R18, PPP2CB, PPP2R2B, PPP2R3C, PRC1, PREPL, PRKACB, PRKAR2B, PRKCE, PRKCI, PSD3, PSEN2, PTCH1, PTK2, PTPN12, PTPN13, PTPN21, PTPN7, RAB28, RAB5A, RACK1, RAI14, RAPH1, RB1, RCSD1, RDX, REEP1, RELB, RHOA, RHOQ, RIN1, RIPOR2, RND1, ROCK1, ROCK2, RPA1, RPS6KA2, S100A12, S100A4, S100A8, S100A9, SELE, SEMA4C, SEPTIN11, SEPTIN5, SEPTIN6, SEPTIN7, SFI1, SGCB, SGCE, SGIP1, SH2B2, SH3PXD2B, SHANK3, SHROOM2, SHROOM3, SKI, SLC25A5, SMARCA2, SMC3, SNCA, SNTB2, SNX31, SORBS2, SORBS3, SPECC1L, SPOCK1, SPRY2, SPTAN1, SPTB, SPTBN1, SRGAP2, STAG2, STAU2, STK38L, STN1, SYBU, SYNE1, SYNE2, SYNM, SYNPO, TACC1, TACC2, TAGLN, TBCB, TBCE, TCEA2, TEK, TERF1, TGFB1I1, TMOD1, TMOD3, TMSB10, TMSB15A, TMSB15B, TMSB4X, TMSB4Y, TNKS, TNNC1, TNNI1, TNNT2, TOPBP1, TPGS2, TPM1, TPM2, TPM4, TPPP, TPPP3, TPR, TPT1, TRAF5, TRIB2, TRIOBP, TRPC4, TSPYL2, TUBA1A, TUBB2A, TUBB6, TUBGCP4, TWF2, TXNDC9, UACA, VCAM1, VCL, VILL, VIM, VPS41, WASF3, WASHC3, YEATS2, YWHAZ, ZNF185, ZNF274, ZNF415
Column: pone.0156024.s004.xls-Nodes-Label; pone.0156024.s006.xls-Sheet1-Symbol
Caption: interactions[27, 28]. The resultant network (Fig 1, all nodes and edges are listed in **S4 Table**)  All nodes and edges in the GCNet.(XLS)  Click here for additional data file

Genes (2010): AAAS, AATF, ABCA2, ABI1, ABI2, ABL1, ABL2, ABLIM1, ABLIM2, ABLIM3, ABRA, ACAA2, ACE, ACKR2, ACOT13, ACTA1, ACTA2, ACTB, ACTBL2, ACTC1, ACTG1, ACTG2, ACTL7A, ACTL7B, ACTL8, ACTL9, ACTN1, ACTN2, ACTN3, ACTN4, ACTR10, ACTR1A, ACTR1B, ACTR2, ACTR3, ACTR3B, ACTR3C, ACTR6, ACTRT1, ACTRT2, ACTRT3, ADAM10, ADAM17, ADAM8, ADCY10, ADD1, ADD2, ADD3, ADORA1, ADORA2A, ADSS1, AFAP1, AFAP1L1, AHI1, AHNAK, AIF1, AIF1L, AJUBA, AK5, AKAP11, AKAP12, AKAP4, AKAP9, AKT1, ALDOA, ALDOB, ALDOC, ALKBH4, ALMS1, ALOX15B, ALS2, AMOT, AMPH, ANG, ANK1, ANK2, ANK3, ANKRA2, ANKRD26, ANKS1B, ANLN, ANTXR1, ANXA1, ANXA11, ANXA8, APBB1IP, APBB3, APC, APC2, APEX1, APOB, APP, APPBP2, AQP2, ARAP3, ARC, ARF1, ARFGEF2, ARHGAP21, ARHGAP24, ARHGAP26, ARHGAP32, ARHGAP35, ARHGAP39, ARHGAP6, ARHGDIA, ARHGDIB, ARHGEF10, ARHGEF2, ARL2, ARL2BP, ARL3, ARL6, ARL8A, ARL8B, ARPC1A, ARPC1B, ARPC2, ARPC3, ARPC4, ARPC4-TTLL3, ARPC5, ARPC5L, ARRB1, ARRB2, ASPM, ATAT1, ATF4, ATM, ATP6AP1, ATP6V0D1, ATP6V1D, ATRIP, ATXN7, AUNIP, AURKA, AURKB, AURKC, AVIL, AXIN1, AXIN2, B9D1, B9D2, BAIAP2, BAIAP2L1, BASP1, BBOF1, BBS1, BBS2, BBS4, BBS5, BBS7, BBS9, BCAS3, BCL10, BCL2L1, BCL2L11, BCL7B, BFSP1, BFSP2, BICD1, BICD2, BICDL1, BIN1, BIN2, BIN3, BIRC5, BIRC6, BLOC1S2, BLOC1S6, BMF, BNIP2, BOD1, BPTF, BRCA1, BRCA2, BRK1, BRSK1, BRSK2, BSN, BUB1B, C10orf90, C2CD3, CABP1, CABYR, CACNA1C, CACNG5, CACNG8, CALCOCO2, CALD1, CALM1, CAMK2B, CAMK2N1, CAMSAP1, CAMSAP2, CAMSAP3, CAP1, CAP2, CAPG, CAPN2, CAPN6, CAPRIN2, CAPZA1, CAPZA2, CAPZA3, CAPZB, CARMIL1, CARMIL2, CASK, CASP14, CASP8, CASS4, CATIP, CBX1, CBX3, CBY1, CC2D1A, CC2D2A, CCDC124, CCDC14, CCDC141, CCDC15, CCDC28B, CCDC39, CCDC6, CCDC61, CCDC77, CCDC78, CCDC8, CCDC85B, CCDC87, CCDC88A, CCDC92, CCHCR1, CCIN, CCNA1, CCNB1, CCNB2, CCNF, CCP110, CCR5, CCSAP, CCSER2, CCT2, CCT3, CCT4, CCT5, CCT6A, CCT7, CCT8, CD2AP, CDC14A, CDC16, CDC20, CDC25B, CDC27, CDC42, CDC42BPA, CDC42BPB, CDC42EP1, CDC42EP2, CDC42EP3, CDC42EP4, CDC42EP5, CDC42SE1, CDC42SE2, CDC45, CDC6, CDC7, CDCA8, CDH1, CDK1, CDK16, CDK2, CDK5, CDK5R1, CDK5RAP2, CDSN, CENPE, CENPF, CENPQ, CENPU, CENPV, CEP104, CEP112, CEP120, CEP128, CEP131, CEP135, CEP152, CEP162, CEP164, CEP170, CEP170B, CEP19, CEP192, CEP20, CEP250, CEP290, CEP295, CEP350, CEP41, CEP43, CEP44, CEP55, CEP57, CEP57L1, CEP63, CEP68, CEP70, CEP72, CEP76, CEP78, CEP83, CEP85, CEP85L, CEP89, CEP95, CEP97, CETN1, CETN2, CETN3, CFAP20, CFL1, CFL2, CGN, CGNL1, CHAMP1, CHD3, CHD4, CHEK1, CHMP1A, CHP1, CHRM1, CHRNA3, CHRNA7, CIAO1, CIAO2B, CIB1, CIMAP1D, CIMAP3, CIRSR, CIT, CKAP2, CKAP2L, CKAP4, CKAP5, CLASP1, CLASP2, CLIC4, CLIC5, CLIP1, CLIP2, CLIP3, CLK3, CLMN, CLMP, CLNS1A, CLTC, CLTCL1, CNFN, CNIH2, CNN1, CNN2, CNN3, CNOT12, CNP, CNTLN, CNTRL, CNTROB, COBL, COBLL1, COP1, CORO1A, CORO1B, CORO1C, CORO2A, CORO2B, CORO6, CORO7, COTL1, CPAP, CPEB1, CPEB4, CPLANE2, CRHBP, CRIPT, CRMP1, CROCC, CRYAB, CSNK1A1, CSNK1D, CSPP1, CSRP3, CST6, CSTA, CTAG2, CTDP1, CTNNA1, CTNNA2, CTNNA3, CTNNAL1, CTNNB1, CTNS, CTTN, CTTNBP2NL, CUL3, CUL7, CXCR4, CYFIP1, CYLC1, CYLC2, CYLD, CYP2A6, CYS1, DAAM1, DAAM2, DAB1, DAG1, DAPK1, DAPK3, DBN1, DBNL, DCAF12, DCLK2, DCLRE1B, DCTN1, DCTN2, DCTN3, DCTN4, DCTN5, DCTN6, DCX, DCXR, DDHD2, DDX11, DDX20, DDX60, DENND2A, DES, DGCR8, DGKQ, DHCR24, DHX9, DIAPH1, DIAPH2, DIAPH3, DIDO1, DISC1, DIXDC1, DLG1, DLG2, DLG4, DLGAP1, DLGAP2, DLGAP3, DLGAP5, DMD, DMTN, DNAAF1, DNAH1, DNAH10, DNAH11, DNAH12, DNAH14, DNAH17, DNAH2, DNAH3, DNAH5, DNAH6, DNAH7, DNAH8, DNAH9, DNAI1, DNAI2, DNAI7, DNAJA3, DNAJC24, DNAJC7, DNAL4, DNALI1, DNASE1, DNHD1, DNM1, DNM1L, DNM2, DNM3, DNMBP, DOCK2, DPF2, DPYSL2, DPYSL3, DRAM2, DRC1, DRC4, DRD2, DRP2, DSP, DST, DSTN, DTL, DTNBP1, DVL1, DYNC1H1, DYNC1I1, DYNC1I2, DYNC1LI1, DYNC1LI2, DYNC2H1, DYNC2I2, DYNC2LI1, DYNLL1, DYNLL2, DYNLRB1, DYNLRB2, DYNLT1, DYNLT2, DYNLT3, DYNLT4, DZIP1, DZIP1L, E4F1, ECPAS, ECT2, EDA, EGFR, EIF1AD, EIF6, ELL2, ELMO1, ELMO2, ELMO3, ELMOD1, ELMOD2, ELMOD3, EMD, EML1, EML2, EML3, EML4, EML5, EML6, ENAH, ENC1, ENKD1, EPB41, EPB41L1, EPB41L2, EPB41L3, EPB41L4A, EPB41L4B, EPB41L5, EPB42, EPHA4, EPPK1, EPS8, EPS8L1, EPS8L2, ERAL1, ERC2, ERCC2, ERCC5, ERCC6L2, ERMN, ESPL1, ESPN, ESRRA, EVC, EVC2, EVI5, EVL, EVPL, EXOC7, EXOSC9, EYA2, EZR, F11R, FAAH, FAAP100, FAM110A, FAM110B, FAM110C, FAM161A, FARP1, FARP2, FBF1, FBLIM1, FBXL7, FBXO25, FBXO45, FBXO5, FBXW11, FER, FERMT1, FERMT2, FERMT3, FES, FEZ1, FGD1, FGD2, FGD3, FGD4, FGD5, FGD6, FGF13, FGR, FHL2, FHL3, FHOD1, FHOD3, FIGN, FKBP15, FKBP4, FLG, FLII, FLNA, FLNB, FLNC, FLOT1, FMN1, FMN2, FMNL1, FMNL2, FMNL3, FMR1, FNBP1, FNBP1L, FNIP2, FNTA, FNTB, FRMD1, FRMD3, FRMD4A, FRMD4B, FRMD5, FRMD6, FRMD7, FRMD8, FRMPD1, FRMPD2, FRMPD3, FRMPD4, FRY, FSCN1, FSCN2, FSCN3, FSD1, FTCD, FUZ, FXYD5, FYB1, FYN, GABARAP, GABARAPL1, GABARAPL2, GAN, GAPDH, GAS2, GAS2L1, GAS2L2, GAS2L3, GAS7, GC, GCSAM, GDPD2, GEM, GEN1, GFAP, GIPC1, GJA1, GLI1, GMFB, GMFG, GNAI1, GNAI2, GNAI3, GOPC, GPER1, GPHN, GRAMD2B, GRIA1, GRIK1, GRIK2, GRIK5, GRIN1, GRIN2A, GRIN2B, GRIN2C, GRIN3A, GRM1, GRM3, GRM5, GSDMC, GSK3B, GSN, GTF2E1, GTF2F2, GTSE1, GUCA1B, GYPC, GYS2, H1-0, HAP1, HARBI1, HASPIN, HAUS1, HAUS2, HAUS3, HAUS4, HAUS5, HAUS6, HAUS7, HAUS8, HAX1, HCK, HCLS1, HDAC3, HDAC4, HDAC6, HEPACAM2, HERC2, HID1, HINT1, HIP1, HIP1R, HNRNPA1, HNRNPK, HOMER1, HOMER2, HOMER3, HOOK1, HOOK2, HOOK3, HOXA13, HOXC8, HPCA, HRNR, HSBP1, HSCB, HSPA1A, HSPA6, HSPB1, HSPB7, HSPH1, HTRA2, HYLS1, ID2, ID3, IFFO1, IFFO2, IFIT5, IFNGR1, IFT122, IFT140, IFT172, IFT20, IFT22, IFT25, IFT27, IFT38, IFT43, IFT46, IFT52, IFT54, IFT56, IFT57, IFT74, IFT80, IFT81, IFT88, IGBP1, IGF2BP2, INA, INCENP, INF2, INO80, INPP5B, INPP5E, INPPL1, INTS6, INVS, IP6K2, IQCB1, IQGAP1, IQGAP2, IRAG2, IRS1, IST1, ITGA8, ITGB1, ITGB1BP1, ITPR1, ITPRID2, IVL, IVNS1ABP, JAK1, JAK2, JAK3, JAKMIP1, JAKMIP2, JAKMIP3, JMY, JTB, JUP, KALRN, KARS1, KAT2A, KAT2B, KATNA1, KATNAL1, KATNAL2, KATNB1, KAZN, KBTBD8, KCNMA1, KEAP1, KIAA0586, KIAA0753, KIF11, KIF12, KIF13A, KIF13B, KIF14, KIF15, KIF16B, KIF17, KIF18A, KIF18B, KIF19, KIF1A, KIF1B, KIF1C, KIF20A, KIF20B, KIF21A, KIF21B, KIF22, KIF23, KIF24, KIF25, KIF26A, KIF26B, KIF27, KIF2A, KIF2B, KIF2C, KIF3A, KIF3B, KIF3C, KIF4A, KIF4B, KIF5A, KIF5B, KIF5C, KIF6, KIF7, KIF9, KIFAP3, KIFBP, KIFC1, KIFC2, KIFC3, KITLG, KIZ, KLC1, KLC2, KLC3, KLC4, KLHL1, KLHL17, KLHL2, KLHL20, KLHL21, KLHL22, KLHL27, KLHL3, KLHL4, KLHL41, KLHL42, KLHL5, KLK6, KNCN, KNSTRN, KNTC1, KPTN, KRIT1, KRT1, KRT10, KRT12, KRT13, KRT14, KRT15, KRT16, KRT17, KRT18, KRT19, KRT2, KRT20, KRT222, KRT23, KRT24, KRT25, KRT26, KRT27, KRT28, KRT3, KRT31, KRT32, KRT33A, KRT33B, KRT34, KRT35, KRT36, KRT37, KRT38, KRT39, KRT4, KRT40, KRT5, KRT6A, KRT6B, KRT6C, KRT7, KRT71, KRT72, KRT73, KRT74, KRT75, KRT76, KRT77, KRT78, KRT79, KRT8, KRT80, KRT81, KRT82, KRT83, KRT84, KRT85, KRT86, KRT9, KRTAP1-1, KRTAP1-3, KRTAP1-4, KRTAP1-5, KRTAP10-1, KRTAP10-10, KRTAP10-11, KRTAP10-12, KRTAP10-2, KRTAP10-3, KRTAP10-4, KRTAP10-5, KRTAP10-6, KRTAP10-7, KRTAP10-8, KRTAP10-9, KRTAP11-1, KRTAP12-1, KRTAP12-2, KRTAP12-3, KRTAP12-4, KRTAP13-1, KRTAP13-2, KRTAP13-3, KRTAP13-4, KRTAP15-1, KRTAP16-1, KRTAP17-1, KRTAP19-1, KRTAP19-2, KRTAP19-3, KRTAP19-4, KRTAP19-5, KRTAP19-6, KRTAP19-7, KRTAP19-8, KRTAP2-1, KRTAP2-2, KRTAP2-3, KRTAP2-4, KRTAP20-1, KRTAP20-2, KRTAP20-3, KRTAP20-4, KRTAP21-1, KRTAP21-2, KRTAP21-3, KRTAP22-1, KRTAP22-2, KRTAP23-1, KRTAP24-1, KRTAP25-1, KRTAP26-1, KRTAP27-1, KRTAP29-1, KRTAP3-1, KRTAP3-2, KRTAP3-3, KRTAP4-1, KRTAP4-11, KRTAP4-12, KRTAP4-16, KRTAP4-2, KRTAP4-3, KRTAP4-4, KRTAP4-5, KRTAP4-6, KRTAP4-7, KRTAP4-8, KRTAP4-9, KRTAP5-1, KRTAP5-10, KRTAP5-11, KRTAP5-2, KRTAP5-3, KRTAP5-4, KRTAP5-5, KRTAP5-6, KRTAP5-7, KRTAP5-8, KRTAP5-9, KRTAP6-1, KRTAP6-2, KRTAP6-3, KRTAP7-1, KRTAP8-1, KRTAP9-1, KRTAP9-2, KRTAP9-3, KRTAP9-4, KRTAP9-6, KRTAP9-7, KRTAP9-8, KRTAP9-9, KY, LANCL2, LAS1L, LASP1, LATS1, LATS2, LCA5, LCE1D, LCK, LCP1, LDB3, LDLRAP1, LIMA1, LIMCH1, LIN7A, LIN7B, LIN7C, LLGL1, LMNA, LMNB1, LMNB2, LMNTD1, LMOD1, LMOD2, LMOD3, LPXN, LRFN1, LRIF1, LRP4, LRP8, LRPPRC, LRRC10, LRRC26, LRRC45, LRRC49, LRRC7, LRRCC1, LRRFIP1, LRRK2, LRWD1, LSP1, LURAP1, LYN, LYST, LZTS1, LZTS2, MACF1, MAD1L1, MAD2L1, MAD2L1BP, MAD2L2, MAEA, MAGI2, MAK, MAP10, MAP1A, MAP1B, MAP1LC3A, MAP1LC3B, MAP1LC3B2, MAP1LC3C, MAP1S, MAP2, MAP2K1, MAP2K2, MAP2K5, MAP2K6, MAP3K11, MAP4, MAP6, MAP6D1, MAP7, MAP7D1, MAP7D2, MAP7D3, MAP9, MAPK1, MAPK14, MAPK3, MAPK8IP2, MAPKAPK2, MAPRE1, MAPRE2, MAPRE3, MAPT, MARCKS, MARCKSL1, MARK1, MARK2, MARK4, MARVELD1, MAST1, MAST2, MASTL, MCF2, MCL1, MCM2, MCM3, MCPH1, MDH1, MDN1, MEAF6, MED28, MEFV, MFN2, MIB1, MIB2, MICAL1, MICAL2, MICAL3, MICALL2, MID1, MID1IP1, MID2, MINK1, MISP, MKKS, MKS1, MLPH, MMS19, MNS1, MPDZ, MPHOSPH9, MPLKIP, MPP1, MPRIP, MPZL2, MRPS23, MRTFA, MRTFB, MSN, MSRB1, MSRB2, MST1R, MTA1, MTCL1, MTMR2, MTPN, MTRR, MTSS1, MTSS2, MTUS1, MTUS2, MVB12A, MVP, MYADM, MYBPC1, MYBPC2, MYBPC3, MYBPH, MYC, MYCBP, MYCBP2, MYD88, MYH1, MYH10, MYH11, MYH13, MYH14, MYH15, MYH2, MYH3, MYH4, MYH6, MYH7, MYH7B, MYH8, MYH9, MYL1, MYL11, MYL12A, MYL12B, MYL2, MYL3, MYL4, MYL5, MYL6, MYL6B, MYL7, MYL9, MYLIP, MYLK, MYLK3, MYO10, MYO15A, MYO15B, MYO16, MYO18A, MYO18B, MYO19, MYO1A, MYO1B, MYO1C, MYO1D, MYO1E, MYO1F, MYO1G, MYO1H, MYO3A, MYO3B, MYO5A, MYO5B, MYO5C, MYO6, MYO7A, MYO7B, MYO9A, MYO9B, MYOM1, MYOM2, MYOT, MYOZ1, MYOZ2, MYPN, MYRIP, MYZAP, MZT1, MZT2A, MZT2B, NARF, NAV1, NCALD, NCAPG, NCAPH, NCKIPSD, NCOA5, NCOR1, NCS1, NDE1, NDEL1, NDN, NDOR1, NDRG1, NDRG2, NEB, NEBL, NEDD1, NEDD9, NEFH, NEFL, NEFM, NEIL1, NEIL2, NEK1, NEK2, NEK6, NEK7, NEK8, NES, NETO1, NETO2, NEURL1, NEURL4, NEXN, NF2, NFATC2, NFATC4, NFE2, NFE2L2, NFKBIL1, NGFR, NHERF1, NIBAN2, NICN1, NIN, NINL, NIT2, NLGN1, NLGN4X, NLGN4Y, NME1, NME7, NME9, NMT1, NOD2, NOS1, NOS2, NOS3, NOSTRIN, NOTCH3, NPFFR2, NPHP1, NPHP3, NPHP4, NPM1, NR1I3, NRAP, NRP1, NSFL1C, NSMF, NSUN2, NTRK2, NUAK1, NUBP1, NUBP2, NUDC, NUDCD2, NUDT21, NUMA1, NUP107, NUP35, NUP62, NUP85, NUSAP1, OBSL1, ODAD1, ODAD2, ODF2, ODF2L, OFD1, OGG1, OGT, OPHN1, OR2A4, P2RX2, P2RX4, P2RX6, P2RY1, PACSIN2, PADI6, PAFAH1B1, PAK1, PALLD, PANX1, PARD3, PARP3, PARP4, PARVA, PARVB, PARVG, PAWR, PAX2, PBXIP1, PCDHB4, PCGF5, PCIF1, PCLO, PCM1, PCNA, PCNT, PDCD6IP, PDE4D, PDE4DIP, PDLIM1, PDLIM2, PDLIM3, PDLIM5, PDLIM7, PDXP, PEA15, PEAK1, PEX14, PFN1, PFN2, PFN3, PFN4, PGM5, PHACTR1, PHACTR2, PHACTR3, PHACTR4, PHC3, PHF1, PHF8, PHLDB2, PIBF1, PICK1, PIN4, PINK1, PINX1, PIP, PJA2, PKD2, PKHD1, PKN2, PKNOX2, PKP1, PKP2, PKP4, PLA2G3, PLCB4, PLEC, PLEK2, PLEKHA7, PLEKHG6, PLEKHH1, PLEKHH2, PLEKHH3, PLK1, PLK2, PLK3, PLK4, PLS1, PLS3, PMS2, PNN, PNP, POC1A, POC1B, POC5, POF1B, POLB, POLR1F, POLR2C, POLR3E, POLR3H, POTEM, PPL, PPP1R12A, PPP1R12B, PPP1R18, PPP1R42, PPP1R9A, PPP1R9B, PPP2CA, PPP2CB, PPP2R1A, PPP2R2B, PPP2R3C, PPP4C, PPP4R2, PPP4R3A, PPP4R3B, PRC1, PREPL, PRKACA, PRKACB, PRKAR2A, PRKAR2B, PRKCE, PRKCI, PRKCZ, PRNP, PROCR, PRPF19, PRPH, PSD3, PSEN1, PSEN2, PSKH1, PSMA1, PSMB3, PSMB7, PSMD10, PSRC1, PSTPIP1, PSTPIP2, PTCH1, PTK2, PTK2B, PTP4A1, PTPN12, PTPN13, PTPN14, PTPN20, PTPN21, PTPN23, PTPN3, PTPN4, PTPN7, PXK, PXN, RAB11FIP3, RAB11FIP5, RAB22A, RAB28, RAB29, RAB3IP, RAB5A, RAB6C, RAB8A, RABGAP1, RAC3, RACGAP1, RACK1, RAD51, RAD51D, RADIL, RAE1, RAI14, RANBP1, RANBP10, RANBP9, RANGAP1, RAP1GAP2, RAPH1, RAPSN, RASSF1, RASSF10, RASSF3, RASSF5, RASSF7, RB1, RBBP6, RBM39, RCC2, RCSD1, RDX, REEP1, REEP2, REEP3, REEP4, RELB, RELL1, RFLNB, RGCC, RGS14, RHBG, RHOA, RHOF, RHOQ, RHOU, RIC8B, RIF1, RIGI, RILPL1, RILPL2, RIN1, RINL, RIPK2, RIPOR2, RITA1, RMDN1, RMDN2, RMDN3, RND1, RNF128, RNF19A, ROCK1, ROCK2, RP1, RP1L1, RP2, RPA1, RPGR, RPGRIP1L, RPS6KA1, RPS6KA2, RPS7, RPTN, RSPH4A, RSPH9, RTRAF, RTTN, RUSC1, RUVBL1, S100A12, S100A4, S100A8, S100A9, SAC3D1, SACK1D, SARM1, SASS6, SBDS, SCEL, SCIN, SCLT1, SCNN1A, SCNN1D, SCTR, SCYL1, SDCBP, SDCCAG8, SELE, SELENOS, SEMA4C, SEPTIN1, SEPTIN10, SEPTIN11, SEPTIN12, SEPTIN14, SEPTIN3, SEPTIN4, SEPTIN5, SEPTIN6, SEPTIN7, SEPTIN8, SEPTIN9, SERGEF, SERP1, SFI1, SGCA, SGCB, SGCD, SGCE, SGCG, SGCZ, SGIP1, SGO1, SH2B2, SH3GL1, SH3KBP1, SH3PXD2A, SH3PXD2B, SHANK1, SHANK2, SHANK3, SHARPIN, SHMT2, SHROOM1, SHROOM2, SHROOM3, SHROOM4, SIPA1L1, SIRT2, SKA1, SKA2, SKA3, SKI, SLAIN2, SLC16A1, SLC16A3, SLC1A4, SLC25A5, SLC2A1, SLC30A9, SLC4A1, SLC4A5, SLC6A4, SLC7A11, SLC8A3, SLF1, SLMAP, SMAD4, SMARCA2, SMC3, SMG7, SMNDC1, SMTN, SNAP29, SNCA, SNCG, SNPH, SNTA1, SNTB1, SNTB2, SNTG1, SNTG2, SNX10, SNX29, SNX31, SNX4, SORBS1, SORBS2, SORBS3, SORCS3, SOS1, SPACA9, SPAG1, SPAG16, SPAG17, SPAG4, SPAG5, SPAG6, SPAG8, SPAST, SPATA32, SPATC1, SPDL1, SPECC1L, SPEF1, SPEF2, SPICE1, SPIN1, SPIRE1, SPIRE2, SPMIP6, SPOCK1, SPRR1A, SPRR1B, SPRR2A, SPRR2B, SPRR2D, SPRR2E, SPRR2F, SPRR2G, SPRY2, SPTA1, SPTAN1, SPTB, SPTBN1, SPTBN2, SPTBN4, SPTBN5, SRA1, SRC, SRCIN1, SRGAP2, SRPRB, SS18, SSH1, SSH2, SSH3, SSNA1, SSX2IP, STAG2, STARD9, STAU1, STAU2, STIL, STIM1, STK17B, STK26, STK38L, STK39, STMN1, STN1, STOM, STOML2, STRBP, STRN, STUB1, STX1A, STX1B, STXBP4, SUN2, SVIL, SYBU, SYMPK, SYN1, SYNC, SYNDIG1, SYNE1, SYNE2, SYNE3, SYNE4, SYNM, SYNPO, SYNPO2, SYNPO2L, SYTL4, TACC1, TACC2, TACC3, TADA2A, TADA3, TAF1A, TAF1D, TAF5, TAGLN, TANC1, TAOK2, TARS1, TBC1D21, TBC1D30, TBC1D31, TBC1D7, TBCA, TBCB, TBCC, TBCCD1, TBCD, TBCE, TBCEL, TBL1X, TBL1XR1, TCEA2, TCHH, TCHP, TCP1, TCP11L1, TCTN1, TCTN2, TEC, TEK, TEKT1, TEKT2, TEKT3, TEKT4, TEKT5, TENM1, TERF1, TFAP2A, TFPT, TGFB1I1, TGM1, THAP6, TLK2, TLN1, TLN2, TMEM201, TMEM214, TMEM216, TMEM67, TMOD1, TMOD2, TMOD3, TMOD4, TMSB10, TMSB15A, TMSB15B, TMSB4X, TMSB4Y, TNFAIP3, TNIK, TNKS, TNKS2, TNNC1, TNNC2, TNNI1, TNNI2, TNNI3, TNNT1, TNNT2, TNNT3, TNS1, TNS4, TOP2A, TOPBP1, TOPORS, TOR1A, TPGS1, TPGS2, TPM1, TPM2, TPM3, TPM4, TPPP, TPPP3, TPR, TPT1, TPX2, TRADD, TRAF4, TRAF5, TRIB2, TRIM32, TRIM36, TRIM54, TRIM55, TRIM63, TRIM67, TRIM9, TRIOBP, TRIP10, TRIP11, TRIP4, TRIP6, TRPC4, TRPM7, TRPV4, TSC1, TSEN2, TSKS, TSPYL2, TSSK2, TTBK2, TTC17, TTC19, TTC21B, TTC28, TTC8, TTK, TTLL1, TTLL11, TTLL3, TTLL4, TTLL5, TTLL6, TTLL7, TTLL8, TTLL9, TTN, TUBA1A, TUBA1B, TUBA1C, TUBA3C, TUBA3E, TUBA4A, TUBA4B, TUBA8, TUBAL3, TUBB, TUBB1, TUBB2A, TUBB2B, TUBB3, TUBB4A, TUBB4B, TUBB6, TUBB8, TUBD1, TUBE1, TUBG1, TUBG2, TUBGCP2, TUBGCP3, TUBGCP4, TUBGCP5, TUBGCP6, TULP1, TWF1, TWF2, TXNDC9, TYK2, UACA, UBQLN4, UBR4, UBXN11, UBXN6, UMOD, UNC119, UPP2, USH1C, USH1G, USP10, USP2, USP20, USP33, UTRN, UXT, VANGL2, VAPA, VASP, VCAM1, VCL, VHL, VIL1, VILL, VIM, VPS11, VPS16, VPS18, VPS37A, VPS41, VRK1, WAPL, WAS, WASF1, WASF2, WASF3, WASHC1, WASHC3, WASL, WBP2NL, WDPCP, WDR1, WDR19, WDR35, WDR47, WDR62, WHAMM, WHRN, WIPF1, WIPF2, WIPF3, WIPI1, WRAP73, WRN, XIRP1, XIRP2, XRCC2, XRCC4, YEATS2, YES1, YIF1A, YWHAE, YWHAH, YWHAZ, ZBTB18, ZFYVE19, ZFYVE26, ZMYND10, ZNF174, ZNF175, ZNF185, ZNF207, ZNF263, ZNF274, ZNF365, ZNF415, ZNF74, ZW10, ZYX
Column: pone.0156024.s001.xls-combined-Symbol
Caption: of 2030 cytoskeleton genes remained and were used as the foundation for our study (**S1 Table**)  Human cytoskeleton genes identified by Gene Ontology analysis.(XLS)  Click here for additional data file

Paper: PMC4882061 (part 1 of 3)
